Paper: PMC12370990
Source: Rummagene, which extracts columns of genes from supplementary tables. Genes are given as human symbols even where the study used another organism, and not in the table's order.

Column: 41467_2025_63083_MOESM1_ESM.pdf-2-Target
Genes (6): SNAI2, STN1, ZBTB7A, HOXB7, ZEB1, PPARD

Column: 41467_2025_63083_MOESM3_ESM.xls-Supplementary_Table_4-Unnamed_2
Genes (1355): DDX24, SLC4A7, AFG3L2, ANKFY1, BUB3, ARF5, PLD2, TTLL12, HELLS, BCAP31, RPL23, CAPRIN1, GTF2I, ARGLU1, CPSF6, MPRIP, TUBB8, DPYSL2, ABLIM1, PSMD12, FANCI, SLK, SF3B3, MTX2, PAWR, DNAJB6, ATP6V1H, BAG2, DRC7, SAFB2, EIF3B, CCDC47, IPO5, ELOVL5, DHX9, EEF1A2, AGPS, DDX20, RAB3GAP2, SLC5A3, NEK9, RINT1, CHUK, STOML2, POLR2H, DDX39A, AP2S1, WRNIP1, SLC16A1, DSG2, HSPD1, EXOC4, RFC3, ALDH2, PPP6R1, HP1BP3, CPSF7, RUVBL1, SLC1A5, NDUFS7, TAX1BP3, MRPL14, TOMM40, RPS7, STT3A, TMPO, CEP170, KIF7, TUBB2A, SF3B5, MARCKS, LRRFIP1, CORO1C, RPL21, VARS1, DCTPP1, PTBP1, HADHB, PRPF4, YES1, ABCE1, NOL6, MCU, NAMPT, PSMC3, XIAP, KRT32, YWHAQ, TMCO1, PREB, RPL22, CDIPT, PRPF3, EIF4B, RPL31, RASAL2, DOCK11, FBXO2, NUP62, HSD17B12, MTHFD1L, SYNE1, CNOT12, TNPO3, ALDOC, HBS1L, RPL19, NARS1, ACTBL2, DNASE1L1, EIF4A1, CDC20, CRACD, ABCF2, RBM14, YTHDF2, BCCIP, ARPC3, PRNP, HAT1, TAF2, EDF1, PACSIN3, CPSF2, IQGAP1, DDX21, RPL6, STAT3, MYH14, RER1, RPL36, ATAD1, STXBP4, TRIM23, LGALS1, FMR1, PALM, NDUFS8, RFC5, DNAJA2, PA2G4, PGAM5, RAB7A, S100B, PICALM, JUP, UPF3B, KPNB1, MSH2, FUBP3, POF1B, CCT8, CSE1L, EXOSC6, RTTN, NFS1, CHORDC1, SRSF7, NUFIP2, PIK3R4, C1orf35, DHX36, CCAR2, H1-0, TYMS, OCRL, PTGES3, FXR2, COPG2, SDF4, CUL1, MAGT1, RPS3, AURKA, RAI14, DPCD, COG3, IDH3A, DHX29, DAPK3, PYGB, PARP1, PDHB, PFN1, CD44, DDX27, ACACA, PPP1R9B, SOD2, TOM1, UNC45A, DBP, IKBKG, KIF3A, NUP93, DLST, RPL30, COLGALT1, PAFAH1B1, MYH10, PYGL, CAVIN1, HNRNPF, MADD, RRBP1, SNRNP70, RPS18, RPL9, CYB5R3, GEMIN4, ATAD3B, KRT14, DNAJC2, NDUFA5, LARS1, PDIA5, RPL12, H1-2, H1-5, FASTKD5, ENO2, PLAA, RSPRY1, PREP, SEC31A, RANBP2, NAT10, USP6NL, NFKB2, SLC25A24, SVIL, RDX, CAPNS1, PALS1, ANAPC1, LMO7, NSUN2, PTDSS1, NUCLEOLIN, CLIC4, CAPZA1, ARF4, SCAMP3, ALDH18A1, TAF3, LRPPRC, SNX17, FEN1, DDX56, TRIM28, PSMD6, MYO1C, AP1G1, TTK, KIDINS220, INF2, CTPS1, SUPT5H, SEC23IP, MMS19, SERPINB12, KRT6C, SNX3, ARPC2, SDHA, EIF3I, EEF1G, TBL3, ANXA1, SMC3, GNB1, XRCC5, CLUH, ZRANB1, ARF6, NCAPG, CAPN2, DMD, GDI2, WDR3, SSR1, TCOF1, PCNA, TAF15, MPC1, SNRPD1, TCP1, NPM3, SSR3, CRMP1, RPL35A, SNRPD3, S100A4, PBDC1, PPP6C, FTSJ3, RRAS2, DIMT1, YTHDC1, LUZP1, FAM53C, FLII, PRP4K, ELOVL1, CEP55, SPECC1, TMEM126B, YBX1, LASP1, NDUFS2, PDCD5, SCRIB, DIS3, DDB1, SF3B6, CLCN7, EBP, CAD, IRS4, USP9X, CTNNA1, WDR82, PIK3C2A, TJP2, PSMD13, MDH2, SEC24A, DDOST, BTAF1, RSL1D1, RAB27B, HSD17B10, TMED9, RALA, MIF, MAFK, RPL29, RFC2, CBR1, TOP1, GPI, RNPS1, RARS1, UQCRC2, PPP2R1A, TSR1, EDC4, SLC25A32, CCT7, RNF213, MBP, HSP90AB1, CYFIP1, HAX1, LDLRAP1, PRPF8, TPM1, VTA1, TP53, CLN6, HNRNPH2, ITGAV, RPL26, SUGT1, CLIC1, PTPMT1, RBM15, SEC23B, HNRNPL, PRPF19, HIGD1A, NPEPPS, XRN2, SREK1IP1, MIB1, PSMD5, MAPRE1, RPS29, UBAP2L, BYSL, AAAS, PRKDC, GNE, HBD, CAP1, OGDH, HMGA2, SMARCA5, TCERG1, VPS51, FAM120A, STN1, ATP5PO, RTRAF, CHMP1A, SLC25A11, ACOT9, VPS26A, YWHAG, MPV17, FHOD1, SNW1, DNM2, SPART, SLC38A2, MAPRE2, COXFA4, XPO1, KRT35, PRKCSH, GOT2, NONO, HNRNPDL, LYN, QTRT2, PRKAA1, ZNF106, DHX38, GART, NAPB, ILF2, AIMP2, PABPC4, PKP3, DNAJB11, C1QBP, DRG1, TRIOBP, UGGT1, CD59, SLC2A1, FTH1, YWHAH, PPP2R5D, DDX6, ARHGEF17, SCD, HMCES, ANKZF1, PLCD3, PUF60, CORO2B, SIPA1, DFFA, PSMD7, OXA1L, GNG5, MELTF, KPRP, DLD, ARPC1B, ALB, RPLP1, OFD1, KRT6A, SEC16A, PLS3, GNA13, TBL2, GEMIN2, U2AF2, ZW10, SF3A1, HACD3, SHCBP1, ARHGEF11, BTBD16, DNAJC11, TRIP13, EIF5B, FAU, POLD1, TOLLIP, INTS7, NBPF3, SEC63, MAT2A, SLC25A5, ACAD9, KRT18, PELO, SURF4, PRIM1, EPB41L2, EEF1D, KIF14, ZC3H4, APOA1, TUBAL3, STAU1, DSG1, CAV1, LYAR, GEMIN5, ACTR3, ACP1, HK1, MCM5, SLC25A13, PKP1, ELAVL1, CASK, MYO5A, PCM1, POP1, TXNRD1, TAOK2, UTRN, GMPS, PRPF6, SLC25A21, SLC25A22, PUM1, RPS3A, CAT, ARL1, PTPN12, CCN2, NPM1, ELOA, KTN1, HBB, DYNLT1, DECR2, API5, PSMD11, MRPS35, CCT4, RPS6, LARP4, HDHD5, BOP1, RPS9, TAOK1, KCMF1, AIFM1, KHSRP, PPP1R10, POLR2E, PDLIM7, RAB13, ATP5MK, GNL3, NDUFB4, EEF2, ABCD3, MYO6, RPS13, ACBD3, IGF2BP3, FMNL2, XRN1, TBC1D9B, MBOAT7, KRT16, RBM34, CNOT1, RACK1, ITGA5, ITPR2, YTHDF1, SEC24B, HSPA14, PHB2, NUP205, PPP1R12A, RRAS, SUPT16H, KRT36, RPN1, LGALS8, GNAI3, TMEM38B, DLAT, TBC1D10B, TGM1, POLR1C, KRT17, CHTOP, PSMB2, MCCC2, DCD, MYH9, NT5E, FLOT2, KCNN4, RPS16, SLC25A15, IFIT3, RPS23, SRP14, SAFB, ARL4C, AHNAK, TMED10, PRPF40A, SLC25A3, RAB1A, MYO5C, SLC39A7, MYO18A, SRPRA, FLNC, GYS1, ASNS, AARS1, TAGLN2, POLD3, NOP2, RFC4, TMEM263, ITPR1, MASTL, MISP, HDLBP, ATP5PD, ADAR, MDN1, RAVER1, MTOR, GSPT1, PAK1IP1, SEC23A, PHLDA1, YTHDC2, HNRNPAB, RPS2, RPL27, SNX9, YWHAZ, RPS11, RPS15, NDUFS1, PSMD3, GFPT1, ASPM, RPL23A, TARS1, PCMT1, IQGAP3, DNAJC13, LUC7L, IDH2, BLTP3A, UQCC5, KRT85, ACTR2, DDX54, MYBBP1A, GPATCH4, SYCP1, EMD, MYADM, RAD23B, IDH3B, STRAP, LSM12, TF, SRRM1, RBBP6, PRMT5, JAK1, NEXN, DDX1, NKAP, GIPC1, ATP1B1, ARL6IP5, LARP4B, CD109, OXSR1, WDR62, RPS17, DDX42, MTREX, NAP1L4, DHX30, TBC1D31, EHD1, WDR33, RNMT, RPL38, SSH2, QPCTL, FLG2, MARCKSL1, FUS, KIF2C, PSMA5, NCBP2AS2, SDCBP, FTL, CWF19L2, KRT31, SPTLC1, LPCAT3, CKAP2, ACOT7, ANXA11, AHCY, SLC16A3, NAP1L1, NUDCD1, SYN1, SLIRP, MICAL3, DNAJA3, TRMT10C, FXR1, COPB1, SRPK1, ATP6V1A, CLTA, GIGYF2, DCTN5, TMOD1, RPS14, AMPH, DNAJC7, RAP2C, SH3GL1, A2M, AP3D1, HSPH1, EIF2S1, SNRPA, WASHC4, PFKM, ATP6V1E1, LRRC74A, WDR77, ERLIN2, TMEM126A, PTPN9, EIF4A3, ARG1, SERPINA1, VASP, NOP58, ACSL3, G6PD, GRN, DHX15, DNMT1, TRAF2, PTPN1, THRAP3, AP2M1, NQO1, RPL8, LARP1, MDK, GRAMD2B, CTNNA2, PFN2, NDUFA13, TBC1D2, RBM25, SLC35E1, USO1, PSMB6, LIG3, RPL26L1, RPS20, LMNA, TUFM, EPN3, RAB35, RPS12, PRIM2, PCBP2, MOV10, CKAP4, DRG2, HS2ST1, PPIL4, QSER1, AP2A1, NOM1, KRT8, NEFM, ARHGAP11A, RTCB, MKI67, NPLOC4, PLEC, EIF2S2, ASCC3, CYLD, NUP155, NKAPD1, IPO4, SEC61B, NDUFA9, CEP97, SKP1, TIMM23, TUBB4A, UTP20, CDCP1, ATP5MF, EIF3F, DNAJC10, YARS1, PTPRZ1, AKAP8L, AP1B1, RPL15, UBR4, KHDRBS1, PEPD, HMMR, EIF4A2, LAMTOR1, LOXL2, ARAP1, RAB34, COPZ1, RAN, EPS8, ATP2A2, PAICS, TNS3, PSMC5, SNAP91, CYBRD1, COX15, MTHFD2, PSMB5, CLTC, IPO11, WDR26, RPL18, CLTB, ATP6V1B2, PGRMC1, ZC3H18, ACTN4, PPP1CC, ABAT, TBCD, GNAQ, RPS4X, KRT5, SBSN, HMGA1, AMOT, SNTB2, CYP51A1, AHNAK2, TRIM25, EHBP1, GTPBP4, RRM2, CCT6A, ITGA3, LBR, SRSF9, MYO1B, KIF11, FRG1, ERMP1, LZTS2, UBA52, ARHGAP5, RPL4, LRRC59, UBXN1, SFXN2, ZNF207, KIAA1671, SNX27, ENO1, CAPZA2, CAPZB, MTCH2, APEX1, TOPORS, TOM1L2, SF1, TLN1, TECR, SEC61A1, DHX8, SAMHD1, RPL13, RABGAP1, FBXO46, RPS8, CAMK2G, CYC1, CPT1A, RANBP1, EIF2AK2, ESYT2, ALYREF, OSBPL9, SNRPC, BAG6, SNRPE, KIF2A, PRKCI, RPF2, ANXA6, KPNA2, DHCR7, YBX3, PRKAR2A, SRC, CASP14, PTPN13, SPATS2L, RRP1, TPR, LMF2, USP7, UPF1, EPS15, GAR1, CIT, ATXN2L, DNAJA1, HNRNPH3, FARSB, PSMD1, RPS21, PFKL, CHCHD3, ESPL1, ANLN, CKAP5, GLIPR2, RPTOR, DPYSL3, TRAP1, SSBP1, TFRC, IGF2BP1, CDC45, TAGLN, HPRT1, IMMT, ZNF536, RHEB, SLC25A1, SRSF1, MFGE8, CTC1, KCTD3, BTF3, RCC2, PRRC2A, GNA11, HNRNPA0, SLC37A4, PNN, EHD4, PABPC1, STXBP1, KNSTRN, RPN2, DDX46, EIF3G, DSC1, CDC42, KIF23, KRT19, LDHB, ENAH, WRAP73, BAG3, TXN, ISOC2, POLA1, NAA50, WDR36, RRS1, RPL34, PRRC2C, PSMD14, DARS1, SLC25A10, UTP15, ACAA1, SMC2, ERH, SNRPD2, SLC25A20, NOC3L, USP14, ARPC5, RPS28, MCM2, RBM28, TRIP12, SAMM50, TUBB6, AASDHPPT, CORO1A, P4HB, EIF3E, STON2, KRT7, RAB10, TMEM97, SLC25A4, ZCCHC17, EWSR1, MAP3K4, FBLL1, BAIAP2, BLMH, BANF1, SF3A3, BZW1, TTC27, THOC3, EIF3D, DNMBP, RPSA, PDIA6, PPP1CA, HUWE1, CSTA, TEN1, FASTKD2, CCDC137, KRT33B, FAF2, SSR4, CALU, CHMP4B, FH, MVP, CFL2, NDUFA10, CASP8, PRDX1, MYL6B, ATXN2, MAGED2, PLOD1, SF3B4, MYOF, VDAC2, DAP3, TIMM50, SFPQ, TUBA4A, PSMC4, CACTIN, POLA2, PPP2R2A, HSPA8, MYO19, FBXO6, ITPRID2, EBNA1BP2, NOP56, AHSA1, SLC25A6, COPB2, PDHA1, SQOR, BASP1, FSCN1, KRT72, RALB, DPP9, KRT80, YME1L1, TUBA1B, XPO5, PXN, ACTN1, RECQL, KRT9, CAMK2B, CORO2A, SMC4, CALCOCO2, RPS27, SIPA1L1, CIP2A, EXOSC3, MLF2, GFAP, DOCK7, SEC24C, IPO9, GMDS, PAK4, DBNL, SND1, RBM3, MPP2, GBE1, BLTP2, RBM33, MAP4, SF3B1, HRNR, PDCD11, IQGAP2, BCLAF1, ATP6V0D1, NEMF, RAD50, EPHA2, KRT75, NACA, EIF3M, RAB21, NCAPD2, H1-10, POLR1B, HADHA, PSIP1, AFDN, TUBB3, RPL32, SIPA1L3, SRSF5, FLOT1, PSPC1, GLRX3, LRCH1, COPS3, CNBP, POLR2B, RPL28, RPS24, SLC3A2, SLC4A1, NF2, KPLCE, SYN2, UBE3C, NCAPG2, RPL10A, FKBP3, SYNCRIP, KRT78, ETF1, DDX41, ITPR3, ACO2, SSB, USP33, FAM162A, DYNC1H1, ZC3HAV1, CCT3, SFXN1, ALG1, MTCL1, RNH1, AFAP1, KARS1, SFXN4, CNTN1, ACTG1, SMU1, RCN2, SLX9, RSRC2, VDAC1, SLC25A12, TELO2, SPTBN1, PHLDB2, ILF3, SFN, UAP1, NIBAN2, UBR5, RUVBL2, DDX23, HNRNPUL1, SSRP1, DLG1, ZYX, LIMA1, EXOC1, DIABLO, KRT2, CLPB, NIPSNAP1, LRRC47, CHD4, MACF1, PANK4, XPOT, IPO8, USP39, EFHD2, RPL5, ARHGEF2, LTV1, AP2A2, LUC7L2, AIMP1, CHAF1B, STXBP3, RPS19, HYOU1, GSPT2, SNAP23, PPIG, REPS1, RP2, RTN4, CNP, ESYT1, ANXA7, RELA, PTGFRN, ACADSB, DBN1, OAT, CCDC50, RAB5C, USP5, G3BP2, VAPA, CANX, MUC1, HCFC1, FKBP4, INCENP, MTHFD1, GCDH, SLC30A9, RPL11, ITGB1, FBL, HNRNPH1, DEF6, DPM1, FASN, PWP1, RBBP4, LRCH3, TRIM32, APRT, EPRS1, PSMC1, NSF, TOP2A, RPA1, RRM1, CALD1, UBXN4, RHOT2, PCBP1, EIF5, COX7A2, SSH1, TIMMDC1, NCLN, CISD1, ATP6V1C1, MTDH, TUBA1C, F5, RPL18A, UHRF1, UACA, GOLT1B, EGFR, RDH11, MYL6, EFR3A, HERC2, STOM, TSLIG3A, FUBP1, PES1, LMNB2, CPSF1, RPL37A, MCM6, MCM7, DNAJB1, TWF1, WARS1, SOAT1, DST, DYNC1I2, XPR1, CNN2, ATP5F1C, PSMA4, LMNB1, HEATR1, PPP1R9A, UTP4, MYO5B, SLTM, CLINT1, ARPC5L, ERLIN1, KRT1, THOC2, UMPS, MAD2L1, RPL14, DKC1, RPL10, LRRFIP2, SEC13, SON, H1-4, IRAK1, ABCF1, TXNIP, GNG12, IMPDH2, KRT10, UCK2, CCDC124, CAND1, PSMC2, GNAO1, CDC73, MCM4, RRP12, RPS5, SMCHD1, ATP1A1, MYO1E, UBE2M, CEPT1, DNM1L, EIF3L, PWP2, IGF2BP2, COPA, HTRA2, COPE, MGST3, EPS15L1, SNRNP200, ACTR1A, IPO7, GPRC5A, KATNAL2, RPS25, DOCK6, DDX17, HACL2, UFL1, HNRNPD, RPLP2, ATAD3A
